Paper: PMC7247360
Gene lists read by software from the paper's tables and supplementary files (Rummagene). Names were converted to human gene symbols, whatever the organism studied; row order is not kept.

Column: ijms-21-03220.nxml--GO_ID
Genes (20): CACNA2D3, CARNMT1, FBXO32, FTH1, H4C1, LPAR1, MMP1, MXRA5, NDUFA2, NIBAN1, PNMA2, RASSF2, RBM8A, SEPTIN3, SLCO4A1, SOX2, TSEN54, TUBA1A, VPS33A, ZBED2
